Source: Rummagene, which extracts columns of genes from supplementary tables. Genes are given as human symbols even where the study used another organism, and not in the table's order.

Genes (5): KRT1, KRT3, KRT4, KRT5, KRT7
Column: 41598_2023_Article_28302.nxml--Discriminant_coefficient
Caption: 90.5%, so the discriminant analysis is effective. Finally, the classification function coefficient table (Table **7**)  Classification function coefficientsK1K2K3K4K5K6K7B

Paper: PMC9867744
